Gene lists read by software from the paper's tables and supplementary files (Rummagene). Names were converted to human gene symbols, whatever the organism studied; row order is not kept.

Genes (27): ANK2 CHMP4B DDRGK1 INSIG1 KDELR2 RER1 RTN4 RYR2 SEC61A1 SEC61A2 SEC61G SEC62 SGTA SGTB SPCS1 SPCS2 SPCS3 SRP14 SRP19 SRP54 SRP72 SRP9 SSR3 TAPT1 TRAM1 TRAM2 UBAC2
Column: aging-13-202971-s010.csv--Unnamed_1
Caption: correlating with EIF2A, a major ER stress gene, were lnc-FAM198B-1, lnc-C4orf21-1, lnc-SPIN3-5, and lnc-AC006050.2.1-6 (**Supplementary Tables 10**)

Genes (11): ATF5 ATP2A1 BCL2L11 CASP7 CEBPZ EIF2A EIF2AK1 ERN1 MCL1 SERP1 XBP1
Column: aging-13-202971-s016.csv--Unnamed_1

Genes (10): ADCYAP1R1 HOXA11 LHCGR MTA3 SOHLH1 SOX5 SPAM1 SPATA21 SPATS2 TYRO3
Column: aging-13-202971-s018.csv--Unnamed_1
Caption: exerted trans-regulation effects on target genes; however, no lncRNA displayed cis-regulation effect (Supplementary Tables 15–**18**)

Genes (15): ANK2 CHMP4B RER1 RYR2 SEC61A1 SEC61A2 SEC61G SEC62 SGTB SPCS1 SPCS3 SRP19 SRP9 SSR3 TAPT1
Column: aging-13-202971-s015.csv--Unnamed_1
Caption: protein transport exerted trans-regulation effects on target genes; however, no lncRNA displayed cis-regulation effect (**Supplementary Tables 15**)

Paper: PMC8202879 (part 3 of 3)
